Paper: PMC8062954
Gene lists read by software from the paper's tables and supplementary files (Rummagene). Names were converted to human gene symbols, whatever the organism studied; row order is not kept.

Column: bsr-41-bsr20202321.nxml--Gene
Caption: related to worse OS and nine downregulated genes that were related to better OS (**Table 2**)  General characteristics of differentially expressed immune-related genes which were significantly correlated with prognosisGDF7TNFSF12CTF1PGRESR1ADCYAP1R1PTGER2NDPPTGDSSSTEDN2IL1RNRAC3GPI
Genes (14): ADCYAP1R1, CTF1, EDN2, ESR1, GDF7, GPI, IL1RN, NDP, PGR, PTGDS, PTGER2, RAC3, SST, TNFSF12
